Paper: PMC9132259
Source: Rummagene, which extracts columns of genes from supplementary tables. Genes are given as human symbols even where the study used another organism, and not in the table's order.

Column: oncotarget-13-28231.nxml--Gene
Caption: 26 genes for squamous cell carcinoma and 18 for small cell carcinoma were identified. **Table 1**  List of candidate genes for adenocarcinoma, squamous cell carcinoma and small cell carcinoma identified by excess of missense or nonsense mutationsTP53KRASARID1ARBM10RB1STK11ENHOKRTAP19-2KRTAP19-4KRTAP6-2BRAFCD109DEFB119BICRAFXYD7ARID1BGNG13RPS29HSPA12AURGCP-MRPS24DMXL1DACT1ATP5F1EADGRB1CHST9SATB2CDKN2ARASA1SPANXN1HLA-ADEFB110DEFB106AKCNN2SLC35G3NEFMLCE3DPASKSEC61GKRTAP21-1TSHZ2CPAMD8KLBFOXI2CFHH3F3ATMPRSS9ITGB4SAGE1RPL39LKIAA1211SPHKAPMUC12POLR2KBLCAPKLK8KRTAP23-1FAM47COTOFZNF208NPAS3MYO16CACNA1IALG10BCD1EPCDHA3HMCN1
Genes (66): ADGRB1, ALG10B, ARID1A, ARID1B, ATP5F1E, BICRA, BLCAP, BRAF, CACNA1I, CD109, CD1E, CDKN2A, CFH, CHST9, CPAMD8, CRACD, DACT1, DEFB106A, DEFB110, DEFB119, DMXL1, ENHO, FAM47C, FOXI2, FXYD7, GNG13, H3-3A, HLA-A, HMCN1, HSPA12A, ITGB4, KCNN2, KLB, KLK8, KRAS, KRTAP19-2, KRTAP19-4, KRTAP21-1, KRTAP23-1, KRTAP6-2, LCE3D, MUC12, MYO16, NEFM, NPAS3, OTOF, PASK, PCDHA3, POLR2K, RASA1, RB1, RBM10, RPL39L, RPS29, SAGE1, SATB2, SEC61G, SLC35G3, SPANXN1, SPHKAP, STK11, TMPRSS9, TP53, TSHZ2, URGCP-MRPS24, ZNF208

Column: oncotarget-13-28231-s003.xls-Supplementary_Table_2-Unnamed_1
Genes (327): ABCB5, ABCD1, ABTB3, ADAD1, ADAM19, ADAMTS2, ADGRB1, ADGRE2, AKR1D1, ALG10B, ANKH, ANKHD1, ANKHD1-EIF4EBP3, ANKRD30B, ARAF, ARAP1, ARHGEF4, ARID1A, ARID1B, ATP10A, ATP2B3, ATP5F1E, ATXN1, BCL2L11, BICRA, BLCAP, BPIFB1, BRAF, BRPF3, BTF3L4, BTN2A2, C11orf97, C8orf34, C9orf153, CACNA1H, CACNA1I, CAMTA1, CCL22, CCT8L2, CD109, CD1E, CD200, CDH9, CDK14, CDKN2A, CERK, CES5A, CFH, CHD3, CHST2, CHST9, CHSY3, CIC, CLTCL1, CMTR2, COBL, COL22A1, COMMD2, COP1, CORT, CPAMD8, CPED1, CRACD, CSMD2, CSRNP1, CTNNB1, CX3CR1, CXCL11, CXCL6, CXCR2, CYP2A13, DACT1, DEFB104A, DEFB106A, DEFB110, DEFB112, DEFB113, DEFB115, DEFB119, DEFB124, DGKK, DLG1, DMXL1, DOCK10, DOCK4, DRD2, DROSHA, DSCAM, DST, DUSP22, DYNC2I1, EDDM3B, EGFR, EIF4E3, ENHO, ENOX1, ENTREP3, EP300, EPHA3, EXT2, F8, FAM237A, FAM24B, FAM47C, FAT1, FGF23, FGFR2, FOXI2, FRAS1, FSHB, FXYD7, GABRG1, GALNT14, GALNT17, GALNT2, GBF1, GCG, GEMIN5, GHRHR, GNG12, GNG13, GP6, GPC3, GPR15LG, GRIA3, GRIN1, GUCA1C, GYPA, H2BC21, H2BC5, H3-3A, HIVEP3, HLA-A, HMCN1, HSPA12A, HSPA6, IDUA, IFITM5, IGFLR1, IGHMBP2, IL11RA, IL9R, IQSEC3, IRF6, ISL1, ITGA1, ITGAE, ITGB4, KCNK2, KCNN2, KLB, KLHL26, KLK8, KNTC1, KRAS, KRTAP19-2, KRTAP19-4, KRTAP20-2, KRTAP21-1, KRTAP21-3, KRTAP23-1, KRTAP25-1, KRTAP26-1, KRTAP6-2, LAMA3, LCE2B, LCE3D, LELP1, LENEP, LEPROT, LPAR4, LRFN5, LRP1B, LSAMP, LTN1, LUM, MAGEC3, MAP3K4, MN1, MORC1, MS4A13, MT1HL1, MT1M, MTNR1B, MUC12, MYH2, MYO16, MYO1H, MYO5A, NCOR1, NEFM, NFATC2, NFE2L2, NLGN2, NLGN3, NLRC3, NLRP8, NOL4, NPAS3, NPS, NR1H4, NTRK3, NYNRIN, OCM, OPRM1, OTOF, PABIR3, PARP8, PASK, PCDHA12, PCDHA3, PCDHB15, PCDHB6, PCDHGA1, PCSK4, PHKA1, PIGG, PLCH1, POLR2K, POTEF, PPP1R17, PRDM14, PRKDC, PRSS38, PTCHD4, PTPRG, PTPRK, PYGM, PYHIN1, RABEP2, RAD54L2, RASA1, RB1, RBM10, RBM14, RBM14-RBM4, REG1B, RGS1, RGS21, RGS22, RNF186, RNF31, RPL39L, RPS29, RPS6KA4, SAGE1, SATB2, SCGB2A2, SCN2A, SDHC, SEC61G, SERF2, SH2B1, SH3RF2, SHROOM2, SLC17A8, SLC1A3, SLC28A3, SLC35G3, SLC38A7, SLC44A5, SLC4A10, SLC5A12, SLITRK4, SLN, SMARCA4, SMIM7, SMPX, SPACA4, SPANXN1, SPATA31E1, SPHKAP, SPTBN4, ST6GALNAC3, STK11, STON2, TAS2R46, TBX18, TCF23, TET1, TET2, TGFBRAP1, TLCD3A, TMEM167A, TMEM244, TMEM258, TMEM70, TMPRSS6, TMPRSS9, TNNI3K, TNRC6A, TOMM22, TP53, TP63, TPH2, TRIM36, TRIM48, TRPC3, TRPM8, TSHZ1, TSHZ2, TUBA3C, UBE4B, UBL5, UFM1, UGT2B28, UGT3A1, UQCRB, URGCP, URGCP-MRPS24, VN1R2, VPS13C, VSTM4, WDR81, WFIKKN2, WNK3, ZBTB46, ZC3HAV1, ZFP42, ZIC4, ZMYND8, ZNF208, ZNF268, ZNF423, ZNF479, ZNF496, ZNF836
